Gene lists read by software from the paper's tables and supplementary files (Rummagene). Names were converted to human gene symbols, whatever the organism studied; row order is not kept.

Genes (38): HPGD, RPS27L, GFPT1, S100A6, RPS10, HSPA8, HSPD1, CLU, DEFB1, PPP1R15A, MT1X, CD151, PMEPA1, RAN, RPS13, RHOB, JUND, SLPI, LGALS1, DUSP1, LUC7L3, ZFP36L1, ITM2B, TSC22D3, DST, GADD45B, ONECUT1, RPS15, ERO1A, CALM1, RGS5, SPINK1, GAPDH, HGF, EGLN3, CLDN4, SERPINA1, RPL10
Column: ADVS-8-2101230-s002.xlsx-Table_S15-Unnamed_18
Caption: regions were sampled from each patient per the tumor size (Figure 1A and Table **S1**)  Supplemental Table 1  Click here for additional data file

Genes (35): STEAP2, GDF15, LDLR, ANXA2, RPL10, KLF5, ANKRD37, DKK1, RPL32, IL2RG, HSPA5, ITM2B, CXCL2, TPT1, RPS2, CLDN18, DNAJB9, MDM2, CFAP126, SEC62, TM4SF4, LMO4, F3, FN1, DNAJA1, CYC1, PDZK1IP1, TM4SF5, KRT19, SNRPE, SPON2, RAD21, FLRT2, PNISR, EIF1
Column: ADVS-8-2101230-s002.xlsx-Table_S15-Unnamed_19
Caption: regions were sampled from each patient per the tumor size (Figure 1A and Table **S1**)  Supplemental Table 1  Click here for additional data file

Genes (39): WSB1, CAPRIN2, HSPH1, SCD, CCL20, SH3BGRL3, MDK, RPS8, KRT8, MAFF, RNF213, TNFAIP3, AREG, PRDX5, LUC7L3, PLA2G10, DUT, CXCL16, LSM5, NR4A1, AGT, SDF2L1, TMEM45B, HSP90AB1, S100A13, CXCL3, HYOU1, HLA-C, JUN, EGR1, RPL21, CD44, TUBA1B, RPL13, MUCL3, RPS3, H1-0, GRB10, HSPB1
Column: ADVS-8-2101230-s002.xlsx-Table_S15-Unnamed_20
Caption: regions were sampled from each patient per the tumor size (Figure 1A and Table **S1**)  Supplemental Table 1  Click here for additional data file

Genes (40): SLC3A2, CXCL1, SLC25A5, VEGFA, MT-ATP8, HSP90AB1, PRDX5, CFH, ANXA1, ITPKC, PDK4, DECR1, CD59, OST4, IGFBP3, CCT3, S100A4, SRRM2, DUSP1, PFKFB3, S100A10, RPL29, GADD45A, RPL7A, CKS1B, PON2, MAP1LC3B, SERTAD1, RPL7, ZFP36L2, TMEM59, SOD2, CYBA, SCGB3A1, RNF213, RHOB, CST3, PLAUR, EGLN3, SMIM24
Column: ADVS-8-2101230-s002.xlsx-Table_S15-Unnamed_21
Caption: regions were sampled from each patient per the tumor size (Figure 1A and Table **S1**)  Supplemental Table 1  Click here for additional data file

Genes (40): AKAP9, ASH1L, RPL36, COX5B, RGS4, FGA, KLF4, ASPH, SSR3, SCD, SERPINA1, H1-2, CHORDC1, RPL15, MIF, IER3, BAG3, ELF3, REL, LMNA, IGFBP1, RPL9, SERTAD1, HSPA8, TMSB4X, ZNF117, KRT7, SLPI, GC, KRT17, KRT19, CTSE, CENPM, IFITM3, SH3BGRL3, CAPN8, NQO1, RPS23, RPSA, LCN2
Column: ADVS-8-2101230-s002.xlsx-Table_S15-Unnamed_22
Caption: regions were sampled from each patient per the tumor size (Figure 1A and Table **S1**)  Supplemental Table 1  Click here for additional data file

Genes (39): SERPINE2, H2AZ1, VIM, AFDN, LRG1, DDX17, HEXIM1, RPL21, IFI27, PLCG2, S100A11, GAPDH, RAP2B, MIDN, STK38L, TCIM, DUOX2, RPL11, CALU, FAM162A, TNFRSF12A, RPL7A, ZFP36, MRPL18, TIMP1, APOA1, BTG2, FOSB, SLC25A37, RPSA, AKR1B10, BZW1, RABAC1, CA9, HMGB1, LBR, RPS6, NFKBIZ, ENO1
Column: ADVS-8-2101230-s002.xlsx-Table_S15-Unnamed_23
Caption: regions were sampled from each patient per the tumor size (Figure 1A and Table **S1**)  Supplemental Table 1  Click here for additional data file

Genes (39): NFAT5, MMP7, CFL1, SUB1, CYCS, COX6C, RPS13, NDUFS6, TUBB4B, CXCL3, HES1, RPS14, DUOXA2, ATP1A1, SRSF7, SAT1, CITED2, STAT1, RPS12, LY6E, ISG20, ILF2, C12orf75, CXCL1, TSPAN8, H4C3, MCL1, DST, PPP1R1B, MT-CO2, CLDN10, ANXA10, HINT1, LSR, TACSTD2, DNAJB1, IER3, FKBP4, UQCRQ
Column: ADVS-8-2101230-s002.xlsx-Table_S15-Unnamed_24
Caption: regions were sampled from each patient per the tumor size (Figure 1A and Table **S1**)  Supplemental Table 1  Click here for additional data file

Genes (39): FGG, PGGHG, MT-CYB, FTH1, FTL, RPS8, ZFP36, RAN, TMEM123, GDF15, CD9, N4BP2L2, DKK1, MRPS35, ATP5MK, EEF1A1, PDIA4, PPP1R15A, FAM53C, SORBS2, EGLN3, HSP90AB1, YBX1, NKTR, HLA-B, RPL29, CTSC, LDLR, AHSA1, ITGA5, SLC16A3, SELENOP, UBE2B, RPL21, TIPARP, JUNB, DEK, MAP1B, TGM2
Column: ADVS-8-2101230-s002.xlsx-Table_S15-Unnamed_25
Caption: regions were sampled from each patient per the tumor size (Figure 1A and Table **S1**)  Supplemental Table 1  Click here for additional data file

Genes (40): H4C3, RPL5, MYADM, CST3, RACK1, RPL21, ATP5MF, PSCA, AHI1, HMGN2, DST, BMAL2, MT-ND3, SLC16A3, CLU, PLP2, RPL27, FSTL3, PLEC, RGS2, APOL1, CIRBP, BTG2, LDHA, CCN1, DYNLL1, SSU72, KLF2, ANXA4, NFKBIZ, HSPA8, S100P, SYNE2, TPM1, TAPBP, TRAM1, EID1, HMGCS1, CP, CTSS
Column: ADVS-8-2101230-s002.xlsx-Table_S15-Unnamed_26
Caption: regions were sampled from each patient per the tumor size (Figure 1A and Table **S1**)  Supplemental Table 1  Click here for additional data file

Genes (40): DEFB1, KRT17, COX7B, CDC42BPA, TSPO, ATP5PD, NCOA7, ATP5MC1, HERPUD1, RPS3, ATP6V0B, RPS16, RRBP1, KLF4, TCN1, MT-ATP6, SLC14A1, ENO1, DNAJB6, OCIAD2, RPL11, DSG2, TFF1, PPDPF, BHLHE40, TMEM37, CNIH4, SRP9, DST, TNFAIP2, LAMC2, HSPA8, ARGLU1, DSP, ARL4A, QSOX1, APCS, RPS8, ADM, DUSP1
Column: ADVS-8-2101230-s002.xlsx-Table_S15-Unnamed_27
Caption: regions were sampled from each patient per the tumor size (Figure 1A and Table **S1**)  Supplemental Table 1  Click here for additional data file

Genes (40): SLC40A1, AKAP9, MT-CO1, TRA2B, RPL37, LUC7L3, CST3, MUC13, BCO2, GSTP1, H2AZ1, CXCL3, TMEM158, UQCRH, BLVRB, YBX1, S100A14, REG1A, AKAP12, PNRC1, SLC16A3, RPL39, PPP1R15A, HES1, FTL, PRSS23, ARL4A, THBS1, MKNK2, RBCK1, TUBB4B, MT-CO3, RAB32, DNAJC22, PEBP1, HSPA1A, JUNB, IFITM2, RPL3, TRIB1
Column: ADVS-8-2101230-s002.xlsx-Table_S15-Unnamed_28
Caption: regions were sampled from each patient per the tumor size (Figure 1A and Table **S1**)  Supplemental Table 1  Click here for additional data file

Genes (40): SERINC2, STK17A, S100A10, JUNB, NDUFA3, MYL6, ID1, GSTA2, SLC25A6, RPL36A, PLPP1, RBPJ, NR4A1, EZR, NDRG1, TMEM63A, EIF1, PRDX1, UBE2S, ATAD2, PLAAT4, HSPE1, SYNE2, SAT1, MT-CO3, ADM, AURKAIP1, S100A16, RNMT, CCL20, RPL15, MSLN, CCNL1, ELF3, RPL7A, NCOA7, NFKBIA, ZNF83, TNC, RPL35A
Column: ADVS-8-2101230-s002.xlsx-Table_S15-Unnamed_29
Caption: regions were sampled from each patient per the tumor size (Figure 1A and Table **S1**)  Supplemental Table 1  Click here for additional data file

Genes (40): BAG3, RPS14, BNIP3, RHOC, ATF7IP2, RPL5, TRMT112, ANKRD11, CDH17, RANBP1, YBX3, CLU, VPS37B, TMBIM1, PTMS, DUSP23, APOL1, RPS3A, S100A14, MT-CYB, FN1, TM4SF1, N4BP2L2, SMAD5, UBB, C2CD4B, NAA10, S100A11, BIRC3, CXCL2, IFITM1, RPL10, COX7A2, COX5B, JAG1, COX6A1, IER3, AKR1C3, PKIA, IGFBP2
Column: ADVS-8-2101230-s002.xlsx-Table_S15-Unnamed_30
Caption: regions were sampled from each patient per the tumor size (Figure 1A and Table **S1**)  Supplemental Table 1  Click here for additional data file

Genes (40): ATF3, S100A10, DEPP1, RPS18, VMP1, ATP1B1, PDIA6, NDUFS5, C3, ISG15, CXCL1, HSPD1, WEE1, STMN2, DST, MT-ATP8, CTHRC1, PTMA, S100A11, SYT8, RPL14, RPS11, PPP1R15B, PROM1, DEGS2, PHB1, COX8A, APCDD1, RACK1, TUBB, ACSM3, ANXA13, FUS, EIF1, ZEB2, PDZK1IP1, SRP14, ID1, TIMP2, DEDD2
Column: ADVS-8-2101230-s002.xlsx-Table_S15-Unnamed_31
Caption: regions were sampled from each patient per the tumor size (Figure 1A and Table **S1**)  Supplemental Table 1  Click here for additional data file

Genes (40): ZFP36L1, ARL1, RPS23, ANXA4, WFDC2, CDC42BPA, S100A10, S100A6, TUBA1B, TNFSF10, FRMD4A, TMSB4X, RPL7, KLF10, ELF3, HSP90B1, ASH1L, PDK4, STIP1, CLTB, JUNB, TSC22D1, SYT12, NCOA7, RPS27A, TUBB4B, B2M, NCEH1, BCAM, IER3, RPL14, FXYD3, COXFA4L3, TENT5A, EDN1, CREB5, TXNDC17, CITED4, MT-ATP6, ZFP36
Column: ADVS-8-2101230-s002.xlsx-Table_S15-Unnamed_32
Caption: regions were sampled from each patient per the tumor size (Figure 1A and Table **S1**)  Supplemental Table 1  Click here for additional data file

Genes (38): SON, AZIN1, EFNA1, TPT1, GDF15, RPS27, SOX4, TMEM141, IFITM3, MT-ND2, VCAM1, EIF5A, HES4, CREB5, DDIT4, DEPP1, POLR2A, PMAIP1, KRTCAP2, ROMO1, RPL34, ACBD3, ZFAND2A, RPL32, PRSS3, CETN2, MT-CO2, RPL18A, IER5, C19orf53, JPT1, MYH9, MPC2, NR2F1, RPL8, CST3, RBCK1, F5
Column: ADVS-8-2101230-s002.xlsx-Table_S15-Unnamed_33
Caption: regions were sampled from each patient per the tumor size (Figure 1A and Table **S1**)  Supplemental Table 1  Click here for additional data file

Genes (39): DUSP23, APRT, HSP90AA1, NNMT, ARLN, RPS23, PNN, MGST3, MCL1, NDUFA13, CCNL1, KLF10, CAMK2N1, PPP1R15A, FN1, OAS1, S100A2, GUK1, LAMC2, CPE, MYL12B, TRIB1, RPL36AL, RPS29, VCAN, CTSL, CEBPB, RPS4X, TSPAN3, TUBA1C, FXYD3, ELOB, CCN1, TXN, RAB3IP, PHF14, RPL24, HSBP1, ATP1B1
Column: ADVS-8-2101230-s002.xlsx-Table_S15-Unnamed_34
Caption: regions were sampled from each patient per the tumor size (Figure 1A and Table **S1**)  Supplemental Table 1  Click here for additional data file

Genes (40): RPL12, ETFB, C12orf75, CD74, GADD45A, MUC13, PTMS, CYP3A5, ANXA5, WFDC2, HSPB1, PSCA, GSTP1, SPINT2, BOD1L1, RRBP1, OSTC, BCL3, RPS13, TIMP1, ACTG1, PLOD2, EPCAM, RPL32, TFPI, ITGA3, ITGB1, NMB, JUND, HMGN2, HSPH1, NDUFB10, FSTL3, AHNAK, AREG, TCIM, TGFB1, TENT5A, RHOB, YWHAB
Column: ADVS-8-2101230-s002.xlsx-Table_S15-Unnamed_35
Caption: regions were sampled from each patient per the tumor size (Figure 1A and Table **S1**)  Supplemental Table 1  Click here for additional data file

Genes (40): MCL1, TM4SF1, PGK1, DDIT4, CD47, ATP5MC3, TPT1, DSP, BRD2, PHLDA2, STK17A, BIRC3, CCDC91, PPP1R1B, RRBP1, B2M, TFF1, HSPB1, RPL6, DUSP1, FOSB, STC1, LAMC1, ERRFI1, RPL37A, HSPA5, ARF1, VEGFA, PRDX6, S100A13, RPL10A, LDHB, CRYAB, IFITM1, AKAP13, CYP3A5, COTL1, S100A16, NICOL1, SERPING1
Column: ADVS-8-2101230-s002.xlsx-Table_S15-Unnamed_36
Caption: regions were sampled from each patient per the tumor size (Figure 1A and Table **S1**)  Supplemental Table 1  Click here for additional data file

Genes (40): RPS19, KRT23, FTL, DUSP1, SSR2, PIGR, MDK, EIF4A2, DDX21, SNRPB, NR4A1, CD63, LMAN1, LTBP1, PTPRR, IL32, DDX17, CTSH, PLIN2, S100A6, BTG1, NR4A2, CCNL1, NACA, PFN1, RPL14, CYBA, RPL31, H3-3B, ISG15, ASGR2, CD9, ATRX, TNFRSF21, PNISR, NFKBIA, ACTG1, ITIH5, MGST1, FAM3D
Column: ADVS-8-2101230-s002.xlsx-Table_S15-Unnamed_37
Caption: regions were sampled from each patient per the tumor size (Figure 1A and Table **S1**)  Supplemental Table 1  Click here for additional data file

Genes (37): WEE1, SLC25A5, TESC, CD24, MYLIP, MYADM, TUBB, S100A13, GOLM1, ARGLU1, PHLDA1, SEC61A1, PSME2, AKR1C3, CD151, H2AZ1, SQSTM1, ID2, NPEPPS, RPS27, MT-ND6, TPPP3, RPL13A, FGFR3, MT1E, ILF2, DDIT4, LAMB3, RBP1, RPL12, CCL20, BST2, TAGLN2, CEBPD, SCTR, PFKP, DMKN
Column: ADVS-8-2101230-s002.xlsx-Table_S15-Unnamed_38
Caption: regions were sampled from each patient per the tumor size (Figure 1A and Table **S1**)  Supplemental Table 1  Click here for additional data file

Genes (40): HMGB1, IL32, CCN1, HSPA6, RPL41, RPS10, CEBPD, UBL5, FCGRT, FNDC3B, NEDD9, SRRM2, KRT19, RAB32, NFKBIZ, AMBP, ATP13A3, RPS15A, HNRNPH1, IER2, CEACAM5, PSMA7, S100A9, RPS24, CLK1, ERV3-1, RPL26, ODC1, CXCL17, RANBP1, UPP1, CALM1, STC1, DUOXA2, SUB1, ADM, S100A13, IER3, GMDS, CD24
Column: ADVS-8-2101230-s002.xlsx-Table_S15-Unnamed_39
Caption: regions were sampled from each patient per the tumor size (Figure 1A and Table **S1**)  Supplemental Table 1  Click here for additional data file

Genes (37): CYSTM1, GCC2, SPON2, DNAJA1, SKIL, CD47, C12orf75, SOX9, PSME2, RPS5, PNISR, IFIT1, CYP3A5, FTH1, EDN1, RPL39, MAFF, BSG, RPS11, SEM1, KIF5B, ATF4, TNFRSF12A, MZT2B, RNASET2, TES, GDF15, H4C3, IFITM2, TMEM123, GADD45B, CAMK2N1, RPL3, MAP4, CLDN18, NNMT, PSCA
Column: ADVS-8-2101230-s002.xlsx-Table_S15-Unnamed_40
Caption: regions were sampled from each patient per the tumor size (Figure 1A and Table **S1**)  Supplemental Table 1  Click here for additional data file

Genes (38): TXNIP, PKM, UQCR11, NDRG1, SCTR, SRSF2, RSRC2, BTG2, ACTG1, AKR1C1, CCT5, TTC14, ABCC3, RPS29, RAB11FIP1, FLNA, CCN1, APP, FN1, SOX4, B2M, RPL24, GSTO1, TOB1, MRFAP1, THBS1, H3-3B, IFI27, RPL5, H3-3A, SLC12A2, GOLGA4, SPAG9, MUC5B, COX8A, S100A11, TMEM59, LGALS1
Column: ADVS-8-2101230-s002.xlsx-Table_S15-Unnamed_41
Caption: regions were sampled from each patient per the tumor size (Figure 1A and Table **S1**)  Supplemental Table 1  Click here for additional data file

Genes (40): LGALS4, TPM1, CLDN10, PPIG, SLC5A3, DCAF13, TUBA1C, LENG8, MYL12B, MAP3K8, NTS, RARRES2, ATP5ME, TFPI, RASSF8, RPL39, RACK1, ZFP36L1, PROM1, RPL23, CHCHD10, CCND1, SRSF7, RPL15, WEE1, CACYBP, HOOK3, S100A16, TGM2, EIF1B, HMGA1, CTNNB1, KRT19, C3, CLDN4, LLGL2, DUSP2, FTL, ELF3, RPSA
Column: ADVS-8-2101230-s002.xlsx-Table_S15-Unnamed_42
Caption: regions were sampled from each patient per the tumor size (Figure 1A and Table **S1**)  Supplemental Table 1  Click here for additional data file

Genes (40): AP2S1, ANGPTL4, TMEM160, CD55, RPS27, NEK6, HMGCS1, HLA-A, HLA-B, MANF, H1-2, CYB5A, S100A16, HSPA2, RPL24, MYL12B, RPL5, TPM4, S100A6, BCO2, FGFR1OP2, GABRP, AKAP12, GOLM1, GADD45B, NUCKS1, KRT7, ZBTB20, AQP1, TCP1, SMCO4, JPT1, TMEM63A, ID2, CA12, TES, FLNA, ZNF165, RPL15, PRDX1
Column: ADVS-8-2101230-s002.xlsx-Table_S15-Unnamed_43
Caption: regions were sampled from each patient per the tumor size (Figure 1A and Table **S1**)  Supplemental Table 1  Click here for additional data file

Genes (38): CCN2, ATP5IF1, SERF2, IFRD1, BHLHE40, ATRX, SRI, MXD1, IL6ST, CYCS, FTL, SOX4, MMP7, CRP, SERPINB6, GBE1, ITGB4, NTS, RPS7, TMEM176B, INTS13, SDC1, NEDD9, RPS28, CHCHD10, CCNL1, ELF3, CAPRIN2, ACSL4, DBI, GABRP, SRSF3, PHLDA3, RAC1, HSPE1, RND3, SEM1, CCT6A
Column: ADVS-8-2101230-s002.xlsx-Table_S15-Unnamed_44
Caption: regions were sampled from each patient per the tumor size (Figure 1A and Table **S1**)  Supplemental Table 1  Click here for additional data file

Genes (39): CLIC1, PNRC1, DAD1, TRAF4, SLC38A2, DDIT3, FUS, ADH1C, PMEPA1, PDZK1IP1, RPL7A, PRR15L, ADAMTS1, RPL30, ASH1L, ZFP36, CKS2, DNAJA4, IRF1, NOL3, PSMA4, LY6K, SFN, AGR2, RPS15A, RPL8, ELOC, POLR2L, DUOXA2, IL1RAP, TENT5A, SULT1C4, MSMB, PRKDC, WSB1, MALL, KLF5, CDCP1, EEF1B2
Column: ADVS-8-2101230-s002.xlsx-Table_S15-Unnamed_45
Caption: regions were sampled from each patient per the tumor size (Figure 1A and Table **S1**)  Supplemental Table 1  Click here for additional data file

Genes (39): ICAM1, HSPA5, LGALS3BP, RPL34, DNAJB4, DNAJB6, NHP2, CFLAR, FXYD5, DNAJA1, RARRES2, PLSCR1, PTTG1IP, CDC42BPA, CCND1, CACYBP, IER5L, TESC, RPS5, TUBB4B, CD9, RPS25, CLIC1, DYNC1H1, TMCO1, ARRDC2, ANKRD36C, ERRFI1, HLA-A, GLRX, RPL7, RPS21, ZC3H15, PDZK1IP1, PFDN2, ZFP36, SERPINB3, PLK2, ID3
Column: ADVS-8-2101230-s002.xlsx-Table_S15-Unnamed_46
Caption: regions were sampled from each patient per the tumor size (Figure 1A and Table **S1**)  Supplemental Table 1  Click here for additional data file

Genes (38): CCND1, TRIB1, MSMO1, TAF1D, PRSS3, LRRFIP1, ERGIC2, BCL2L1, DEPP1, RBCK1, SAT1, KLF6, NIBAN2, RPL11, FAM107B, PDCD5, SOX4, ITGA3, HNRNPU, PDP1, CCN1, HSP90AB1, ATP1B1, FAM3D, ATP5F1A, RPS3, LGALS3BP, CHORDC1, TOB1, ANXA1, CD59, DUSP1, RPS4Y1, S100A11, VDAC1, CEBPD, RPL41, EDF1
Column: ADVS-8-2101230-s002.xlsx-Table_S15-Unnamed_47
Caption: regions were sampled from each patient per the tumor size (Figure 1A and Table **S1**)  Supplemental Table 1  Click here for additional data file

Genes (39): PRDX5, TSPAN1, CACYBP, FSCN1, PSME1, SPON2, ZFP36L1, LPP, RPLP0, LGALS3BP, ADM, RPL36, RPL6, MPC2, NUCLEOLIN, PLK3, CHORDC1, CPD, SSR4, CAV1, CYP3A5, GCC2, EZR, CLTA, COL6A2, TXNIP, THBS2, SNRPG, RPL11, EIF5, EGR1, ITPR2, CLEC2B, COXFA4, FIS1, NDUFB1, FOSB, NEB, FLNB
Column: ADVS-8-2101230-s002.xlsx-Table_S15-Unnamed_48
Caption: regions were sampled from each patient per the tumor size (Figure 1A and Table **S1**)  Supplemental Table 1  Click here for additional data file

Genes (40): ITM2B, RPL14, PNRC1, SPCS2, ZFP36L2, ZNF292, CD59, ITGA3, MRPL12, BRD2, BGN, SPAG9, DCBLD2, YBX1, RPL37A, UQCR10, BAMBI, CA2, SLC25A6, EIF4A2, KLF2, HLA-DMB, HEXIM1, MRFAP1, MT-CO3, NFE2L2, RNASET2, ALDH2, DBI, NEMF, TM4SF1, GSTP1, RGS2, EMP3, ETFB, PPP1CB, TST, CDHR5, DDX5, ONECUT2
Column: ADVS-8-2101230-s002.xlsx-Table_S15-Unnamed_49
Caption: regions were sampled from each patient per the tumor size (Figure 1A and Table **S1**)  Supplemental Table 1  Click here for additional data file

Genes (39): SULT1E1, RPS6, PPFIBP1, PLPP2, TNFRSF12A, RPS15, TMED9, LRRFIP1, ZFAND2A, NDUFAB1, ARID4B, RAB13, GADD45B, S100A10, CLCN3, DMKN, SLC6A8, DDX3X, HLA-A, IFI6, BNIP3, IL32, UBB, RPS4X, PDGFA, IGFBP6, GOLGB1, PSMB3, PTPRK, COX7C, IFITM3, HLA-E, COX6B1, RPL35A, FILIP1L, RPLP1, SH3BGRL3, NPM1, MARCKSL1
Column: ADVS-8-2101230-s002.xlsx-Table_S15-Unnamed_50
Caption: regions were sampled from each patient per the tumor size (Figure 1A and Table **S1**)  Supplemental Table 1  Click here for additional data file

Genes (39): MAFF, EMP1, HERPUD1, MUC1, IFITM3, MLF1, TOP1, LDHA, CP, NICOL1, NPEPPS, PDK4, PRDX2, KMT2E, SQSTM1, LGALS1, ATF4, RPS28, PRSS23, DDX18, UQCRB, WWTR1, RPS9, ITM2B, CXCL3, PNRC1, CLDN10, MACF1, TENT5A, AGR3, TMSB10, ATP5MC3, EIF3E, RPL28, ATP5MF, CYSTM1, RALA, SFTA2, MPC2
Column: ADVS-8-2101230-s002.xlsx-Table_S15-Unnamed_51
Caption: regions were sampled from each patient per the tumor size (Figure 1A and Table **S1**)  Supplemental Table 1  Click here for additional data file

Genes (231): SGO2, ATAD5, ITM2A, NFKBIA, H1-2, IL1R1, LAPTM5, CENPN, SMC2, TNFRSF18, WEE1, KLRD1, JPT1, TK1, CD8B, TNFRSF4, CLSPN, SAMSN1, MCM3, DUSP4, TUBA1B, HSPA6, SOCS1, CENPU, TOP2A, H2AC20, KIF23, LMNB1, GBP5, NUSAP1, CDCA8, SPOCK2, ASF1B, IER2, HMGN2, DYNC2I2, STMN1, MT1M, CCNB2, CDCA5, ZWINT, CCR7, KRT86, KIF11, ARL6IP1, PLAC8, TENT5A, TCF19, MPC2, PRR11, HLA-DRA, DTYMK, PKMYT1, SMC4, CENPE, HMMR, CD40LG, TUBB, CD8A, ANP32E, MT1G, NKG7, XCL1, FTH1, VIM, FAM111B, HELLS, LTB, ASPM, HLA-DQB1, HJURP, DTL, H2AZ1, LST1, CENPM, IL1R2, DHFR, KIF20B, RRM2, GZMA, H1-3, GMNN, CKS1B, GNLY, LGALS1, ORC6, KIFC1, IL32, LDHB, UHRF1, IL2RA, NCAPH, PDLIM7, RUNX3, S100A4, H1-5, CENPX, KLRB1, PLAUR, SPRY1, CACYBP, CAVIN3, HAVCR2, H4C3, TUBA4A, BATF, MKI67, MT1E, PRF1, CENPA, RNASE1, BIRC3, SHCBP1, ISG20, CENPW, PTP4A3, PCLAF, RGS1, FOXP3, CST7, CTSL, KIF15, OASL, KLRC1, PCNA, CENPF, PLIN2, CCNA2, ARID5B, CRTAM, CCR6, SAT1, CHEK1, IFI6, BAG3, CCL4L2, CD74, NUF2, GPR183, XCL2, CD3D, HTRA1, GTSE1, IL7R, HLA-DRB1, RAD51AP1, PMAIP1, GZMH, FANCI, ANXA1, MCM4, KIF4A, MFGE8, SPC25, GLRX, DUSP5, ZNF683, BUB1B, BIRC5, KNL1, ACP5, TPX2, LAIR2, KLRC2, TNF, CENPK, S100A1, GZMK, NCAPG, TNFSF14, UBE2T, CXCL8, HMGB2, ESCO2, TYMS, HLA-DPA1, IL2RB, AQP3, SLA, CDT1, NR4A2, CCL4, CTLA4, CCL3, PRDM1, SPP1, UBE2C, HPGD, RNASET2, TNFRSF1B, CTSW, MAD2L1, TIMP1, IFNG, MCM7, RACGAP1, CD27, ATAD2, PBK, SPINK2, CDK1, PTTG1, GGH, CDKN3, MX1, CCL20, CCL5, FAM111A, FRMD4B, PHLDA3, PHLDA1, CTSB, TIGIT, DYSF, AURKB, TUBB4B, HLA-DPB1, HAPLN3, TNFRSF9, GZMB, SGK1, ICOS, IL4I1, ELK3, SDC4, NCOR2, TMIGD2, DUT, GADD45A, FCER1G, DUSP2
Column: ADVS-8-2101230-s002.xlsx-Table_S16-Unnamed_6
Caption: regions were sampled from each patient per the tumor size (Figure 1A and Table **S1**)  Supplemental Table 1  Click here for additional data file

Paper: PMC8425914 (part 2 of 2)
